Gene lists read by software from the paper's tables and supplementary files (Rummagene). Names were converted to human gene symbols, whatever the organism studied; row order is not kept.

Genes (685): AADAC ABCB5 ABHD11 ACADL ACER2 ACHE ADAM12 ADAMTS12 ADAMTS2 ADAMTSL3 ADGRG7 ADH1A ADH1C ADH7 ADHFE1 ADORA2B ADPRM ADRA2A ADRB2 ADTRP AEBP1 AGMAT AGPAT2 AGT AKR1C1 AKR1C2 AKR7A3 ALDH1A1 ALDH3A1 ALKAL1 ANGPTL3 ANKS4B ANLN ANOS1 ANTXR1 ANXA10 ANXA13 APLNR APOBEC2 APOBEC3B APOC2 APOE AQP4 ARHGAP11A ARL14 ARSL ASAH2 ASB5 ASF1B ASPA ASPM ASPN ATAD2 ATP10B ATP13A4 ATP1A2 ATP2C2 ATP4A ATP4B AURKA AURKB AXDND1 AZGP1 B3GAT1 B3GNT6 B4GALNT3 BANF1 BCL6B BEND6 BGN BICC1 BIRC5 BMP1 BMPER BMPR1B BRCA2 BUB1 BUB1B C1QTNF5 C3 C5orf34 CA2 CA9 CAB39L CALHM5 CALML4 CAPN13 CAPN9 CASQ2 CBLN3 CCKAR CCKBR CCL18 CCN4 CCN6 CCNA2 CCNB1 CCNB2 CCNF CCR4 CD276 CDC20 CDC25B CDC45 CDC6 CDCA2 CDCA3 CDCA4 CDCA5 CDCA7 CDCA8 CDH11 CDH13 CDH17 CDH3 CDKN2A CDKN3 CDT1 CDX1 CDX2 CEACAM5 CEACAM6 CEACAM8 CEMIP CENPE CENPF CENPI CENPO CEP55 CFD CGREF1 CHEK1 CHGA CHI3L1 CHIA CHN1 CHRDL2 CHRM2 CHRNA5 CHRNA7 CIP2A CKAP2 CKB CKMT2 CKS2 CLDN1 CLDN2 CLDN3 CLDN4 CLDN7 CLEC11A CLIC6 CLRN3 CLSPN CNN1 CNTN1 COL10A1 COL11A1 COL12A1 COL18A1 COL1A1 COL1A2 COL3A1 COL4A1 COL5A1 COL5A2 COL6A3 COL8A1 COQ3 CPA2 CPS1 CPXM1 CPZ CRABP2 CRAMP1 CRYBB1 CST1 CTHRC1 CTNNA3 CTSK CXCL1 CXCL10 CXCL11 CXCL17 CXCL5 CXCL8 CXCL9 CYP2B6 CYP2F1 CYP2J2 DDC DDIAS DEPDC1 DEPDC1B DIAPH3 DIO2 DKK1 DKK2 DLGAP5 DMBT1 DNAJC5B DNAJC9 DNER DOK5 DPP4 DPT DSC3 DSCC1 DSG3 DTL DUOX2 DUOXA2 DUSP19 E2F7 ECHDC3 ECRG4 ECT2 EFNA2 EFNA3 EGFL6 ENHO EPCAM EPHA6 EPHB2 EREG ESRRB ESRRG ETV4 EXO1 F2R F2RL2 F5 FA2H FADS2 FAM111B FAM3B FANCB FANCI FAP FAR2 FBP2 FBXL13 FBXO5 FCGR1A FGA FGD6 FGFBP1 FGFR4 FKBP10 FN1 FOXC1 FOXM1 FPR2 FSIP2 FSTL3 FUT3 FUT9 GABRA3 GAL3ST4 GC GCNT3 GCNT4 GFRA1 GHRL GINS1 GINS2 GJA5 GJB2 GKN1 GKN2 GPA33 GPER1 GPM6B GPNMB GPR155 GPR158 GPR68 GPRC5A GPRC5C GPX3 GREM1 GSDME GSTA1 GSTA2 GSTM5 GTSE1 GUCY1A2 GUCY2C GZMB H1-5 H2AC11 H2AC17 H2AC4 H2BC11 H2BC14 H2BC15 H2BC17 H3C10 H3C12 H3C2 H3C8 H4C13 H4C9 HAPLN3 HBB HBD HENMT1 HEPH HJURP HKDC1 HLF HMCN1 HMGB3 HMGCLL1 HMMR HNF4G HOMER2 HOXA11 HOXA13 HOXA3 HOXB13 HOXB6 HOXB7 HOXB9 HOXC11 HOXC13 HPGD HPSE HRH2 HROB HSPB6 HSPB9 HTR1B IFI30 IFIT3 IFNG IGF2BP3 IGFBP7 IL1A ILDR1 INHBA IQGAP3 ISLR ITGA2 ITGAX ITGB8 ITGBL1 JPH1 KCNE2 KCNJ15 KCNJ16 KCNJ3 KCNN2 KIAA0408 KIF11 KIF14 KIF15 KIF18A KIF20A KIF20B KIF22 KIF23 KIF2C KIF4A KIRREL1 KLK1 KLK11 KLK6 KLK7 KNL1 KRT17 KRT23 KRT6B KRT7 LAIR2 LAMC2 LEF1 LEFTY1 LEPR LIF LIFR LILRB4 LIPF LIPG LMNB1 LMNB2 LOX LOXL1 LOXL2 LRATD1 LRP8 LRRC15 LRRC32 LTF LY6E LY86 LZTS1 MAD2L1 MAL MALL MAMDC2 MAP7D2 MARVELD3 MCM2 MCM4 MELK MFAP2 MISP MKI67 MMP1 MMP10 MMP11 MMP12 MMP14 MMP3 MMP7 MND1 MSC MSLN MSR1 MSX2 MT1A MT1G MT1M MTMR11 MUC13 MUC17 MXRA5 MYB MYBL2 MYO7B MYOC NAP1L2 NCAM1 NCAPG NCAPH NDC80 NEIL3 NEK2 NETO2 NID2 NLRP2 NMU NOS2 NOTCH3 NOX4 NR1I2 NR5A2 NRXN3 NT5DC2 NT5E NUF2 NUP62CL NUSAP1 OIP5 OLFM4 OLFML2B OLR1 ONECUT2 ORC1 ORC6 ORM2 OSM OSMR OTUB2 OVOL1 P3H1 P4HA3 PACC1 PAQR4 PARPBP PBK PCDH9 PCLAF PCNA PCOLCE2 PCSK5 PDGFRB PDIA2 PDILT PDK4 PDPN PDSS1 PDX1 PDZRN4 PGA4 PGF PGM2L1 PGM5 PHLDA2 PI16 PI3 PIK3C2G PKIB PKM PKMYT1 PLA2G2A PLA2G7 PLAAT2 PLAU PLEK2 PLEKHS1 PLK1 PLN PLP1 PMAIP1 PMEPA1 PODNL1 POF1B POGLUT2 PON2 POPDC3 POU2AF1 PPP1R1A PPP1R1B PPP2R3A PRC1 PRKAA2 PRR11 PRRX1 PRSS22 PRSS3 PSCA PSD PTK7 PTTG1 PYGM RAD51 RAD51AP1 RANBP3L RAP1GAP RARRES1 RASL12 RBM24 RCN3 RDH12 REG4 RELT RFC3 RIMS1 RNASE2 RNF186 RNF24 RNFT2 RRM2 RSPO2 RTEL1 RTKN2 RUMY2 S100P SAPCD2 SBSPON SCEL SCGB2A1 SCNN1B SCNN1G SCUBE2 SDS SEMA7A SERPINB2 SERPINB5 SERPINE1 SERPINE2 SERPINH1 SFRP4 SFTA2 SGO1 SGO2 SH3BP1 SHCBP1 SIGLEC11 SIRPA SKA1 SKA3 SLC1A2 SLC26A7 SLC26A9 SLC27A2 SLC28A3 SLC2A12 SLC39A5 SLC43A3 SLC5A5 SLC60A1 SLC6A14 SLC9A2 SLC9A3 SLCO1B3 SMPX SNAI1 SORBS1 SORBS2 SOSTDC1 SOX21 SPAG5 SPARC SPC25 SPOCK1 SPP1 SPRR2A SPTSSB SRPX2 SST SSTR1 ST3GAL4 STIL STMN1 SULF1 SULF2 SULT1B1 SULT1C2 SULT2A1 SYNM SYTL5 TACSTD2 TAFA4 TCEAL2 TDO2 TDRP TEAD4 TENT5C TFAP2A TFAP2C TFF1 TFF2 THBS1 THBS2 THBS4 THY1 TICRR TIMELESS TIMP1 TK1 TMED6 TMEM100 TMEM119 TMPRSS2 TMPRSS4 TMT1B TNFAIP6 TNFRSF11B TNFRSF12A TNFRSF17 TNFSF4 TNS4 TOP2A TPX2 TREM1 TREM2 TRIB3 TRIM15 TRIM29 TRIM31 TRIM54 TRIP13 TTK TTLL6 TTLL7 TTR TTYH3 TWIST1 TYMS TYRP1 UBD UBE2C UBE2T UGT2B15 UGT2B17 UGT2B4 UHRF1 VCAN VDR VEGFD VIL1 VSIG1 VSIG2 VSNL1 WNT2 WNT5A ZBTB16 ZNF20 ZNF367 ZNF695 ZNRF4 ZWINT
Column: pone.0016875.s005.xls-715_genes_differentially_expres-Symbol
Caption: of the 715 genes, along with the associated Kexp and p-values, are given in **Table S4**  715 differentially expressed Genes in the gastric cancer tissues and the normal tissues. The fold change K and the details of analysis are described in the paper http://csbl.bmb.uga.edu/~juancui/Publications/GC2009/Additional_material.pdf.(XLS)  Click here for additional data file

Genes (651): AADAC ABCB5 ABHD11 ACADL ACER2 ACHE ADAM12 ADAMTS12 ADAMTS2 ADAMTSL3 ADGRG7 ADH1A ADH1C ADH7 ADHFE1 ADORA2B ADRA2A ADRB2 AEBP1 AGMAT AGPAT2 AGT AKR1C1 AKR1C2 AKR7A3 ALDH1A1 ALDH3A1 ALKAL1 ANGPTL3 ANKS4B ANLN ANOS1 ANTXR1 ANXA10 ANXA13 APOBEC2 APOBEC3B APOC2 APOE AQP4 ARHGAP11A ARL14 ARSL ASAH2 ASB5 ASF1B ASPA ASPM ASPN ATAD2 ATP10B ATP13A4 ATP1A2 ATP2C2 ATP4A ATP4B AURKA AURKB AZGP1 B3GAT1 B3GNT6 B4GALNT3 BANF1 BCL6B BGN BICC1 BIRC5 BMP1 BMPER BMPR1B BRCA2 BUB1 BUB1B C1QTNF5 C3 CA2 CA9 CAB39L CALHM5 CALML4 CAPN13 CAPN9 CASQ2 CBLN3 CCKAR CCKBR CCL18 CCN4 CCN6 CCNA2 CCNB1 CCNB2 CCNF CCR4 CD276 CDC20 CDC25B CDC45 CDC6 CDCA2 CDCA3 CDCA4 CDCA5 CDCA7 CDCA8 CDH11 CDH13 CDH17 CDH3 CDKN2A CDKN3 CDT1 CDX1 CDX2 CEACAM5 CEACAM6 CEACAM8 CEMIP CENPE CENPF CENPI CENPO CEP55 CFD CGREF1 CHEK1 CHGA CHI3L1 CHIA CHN1 CHRDL2 CHRM2 CHRNA5 CHRNA7 CIP2A CKAP2 CKB CKMT2 CKS2 CLDN1 CLDN2 CLDN3 CLDN4 CLDN7 CLEC11A CLIC6 CLRN3 CLSPN CNN1 CNTN1 COL10A1 COL11A1 COL12A1 COL18A1 COL1A1 COL1A2 COL3A1 COL4A1 COL5A1 COL5A2 COL6A3 COL8A1 COQ3 CPA2 CPS1 CPXM1 CPZ CRABP2 CRAMP1 CRYBB1 CST1 CTHRC1 CTNNA3 CTSK CXCL1 CXCL10 CXCL11 CXCL17 CXCL5 CXCL8 CXCL9 CYP2B6 CYP2F1 CYP2J2 DDC DEPDC1 DEPDC1B DIAPH3 DIO2 DKK1 DKK2 DMBT1 DNAJC5B DNAJC9 DNER DOK5 DPP4 DPT DSC3 DSG3 DTL DUOX2 DUOXA2 DUSP19 E2F7 ECHDC3 ECT2 EFNA2 EFNA3 EGFL6 EPCAM EPHA6 EPHB2 EREG ESRRB ESRRG ETV4 EXO1 F2R F2RL2 F5 FA2H FADS2 FAM111B FAM3B FANCB FANCI FAP FBP2 FBXL13 FBXO5 FCGR1A FGA FGD6 FGFBP1 FGFR4 FKBP10 FN1 FOXC1 FOXM1 FSIP2 FSTL3 FUT3 FUT9 GABRA3 GAL3ST4 GC GCNT3 GCNT4 GFRA1 GHRL GINS1 GINS2 GJA5 GJB2 GKN1 GKN2 GPA33 GPER1 GPM6B GPNMB GPR155 GPR158 GPR68 GPRC5A GPRC5C GPX3 GREM1 GSDME GSTA1 GSTA2 GSTM5 GTSE1 GUCY1A2 GUCY2C GZMB H1-5 H2AC11 H2AC17 H2AC4 H2BC11 H2BC14 H2BC15 H2BC17 H3C10 H3C12 H3C2 H3C8 H4C13 H4C9 HAPLN3 HBB HBD HEPH HJURP HKDC1 HLF HMCN1 HMGB3 HMGCLL1 HMMR HNF4G HOMER2 HOXA11 HOXA13 HOXA3 HOXB13 HOXB6 HOXB7 HOXB9 HOXC11 HOXC13 HPGD HPSE HRH2 HSPB6 HSPB9 HTR1B IFI30 IFIT3 IFNG IGF2BP3 IGFBP7 IL1A ILDR1 INHBA IQGAP3 ISLR ITGA2 ITGAX ITGB8 ITGBL1 JPH1 KCNE2 KCNJ15 KCNJ16 KCNJ3 KCNN2 KIAA0408 KIF11 KIF14 KIF15 KIF18A KIF20A KIF22 KIF23 KIF2C KIF4A KIRREL1 KLK1 KLK11 KLK6 KLK7 KNL1 KRT17 KRT23 KRT6B KRT7 LAIR2 LAMC2 LEF1 LEFTY1 LEPR LIF LIFR LILRB4 LIPF LIPG LMNB1 LMNB2 LOX LOXL1 LOXL2 LRATD1 LRP8 LRRC15 LRRC32 LTF LY6E LY86 LZTS1 MAD2L1 MAL MALL MAMDC2 MAP7D2 MARVELD3 MCM2 MCM4 MELK MFAP2 MKI67 MMP1 MMP10 MMP11 MMP12 MMP14 MMP3 MMP7 MND1 MSC MSLN MSR1 MSX2 MT1A MT1G MT1M MTMR11 MUC13 MUC17 MXRA5 MYB MYBL2 MYO7B MYOC NAP1L2 NCAM1 NCAPG NCAPH NDC80 NEIL3 NEK2 NETO2 NID2 NLRP2 NMU NOTCH3 NOX4 NR1I2 NR5A2 NRXN3 NT5DC2 NT5E NUF2 NUP62CL NUSAP1 OIP5 OLFM4 OLFML2B OLR1 ONECUT2 ORC1 ORC6 ORM2 OSM OSMR OTUB2 OVOL1 P3H1 P4HA3 PAQR4 PBK PCDH9 PCLAF PCNA PCOLCE2 PCSK5 PDGFRB PDIA2 PDK4 PDPN PDSS1 PDX1 PDZRN4 PGA4 PGF PGM2L1 PGM5 PHLDA2 PI16 PI3 PIK3C2G PKIB PKM PKMYT1 PLA2G2A PLA2G7 PLAAT2 PLAU PLEK2 PLK1 PLN PLP1 PMAIP1 PODNL1 POF1B POGLUT2 PON2 POPDC3 POU2AF1 PPP1R1A PPP1R1B PPP2R3A PRC1 PRKAA2 PRR11 PRRX1 PRSS3 PSCA PSD PTK7 PTTG1 PYGM RAD51 RAD51AP1 RANBP3L RAP1GAP RARRES1 RASL12 RBM24 RCN3 RDH12 REG4 RELT RFC3 RIMS1 RNASE2 RNF186 RNF24 RRM2 RSPO2 RTEL1 RTKN2 RUMY2 S100P SCEL SCGB2A1 SCNN1B SCNN1G SCUBE2 SDS SEMA7A SERPINB2 SERPINB5 SERPINE1 SERPINE2 SERPINH1 SFRP4 SGO1 SGO2 SH3BP1 SHCBP1 SIGLEC11 SIRPA SLC1A2 SLC26A7 SLC26A9 SLC27A2 SLC28A3 SLC2A12 SLC39A5 SLC43A3 SLC5A5 SLC60A1 SLC6A14 SLC9A2 SLC9A3 SLCO1B3 SMPX SNAI1 SORBS1 SORBS2 SOSTDC1 SOX21 SPAG5 SPARC SPC25 SPOCK1 SPP1 SPRR2A SRPX2 SST SSTR1 ST3GAL4 STIL STMN1 SULF1 SULF2 SULT1B1 SULT1C2 SULT2A1 SYTL5 TACSTD2 TAFA4 TCEAL2 TDO2 TEAD4 TENT5C TFAP2A TFAP2C TFF1 TFF2 THBS1 THBS2 THBS4 THY1 TIMELESS TIMP1 TK1 TMED6 TMEM100 TMEM119 TMPRSS2 TMPRSS4 TMT1B TNFAIP6 TNFRSF11B TNFRSF12A TNFRSF17 TNFSF4 TNS4 TOP2A TPX2 TREM1 TREM2 TRIB3 TRIM15 TRIM29 TRIM31 TRIM54 TRIP13 TTK TTLL6 TTLL7 TTR TTYH3 TWIST1 TYMS TYRP1 UBD UBE2C UBE2T UGT2B15 UGT2B17 UGT2B4 UHRF1 VCAN VDR VEGFD VIL1 VSIG1 VSIG2 VSNL1 WNT2 WNT5A ZBTB16 ZNF20 ZNF367 ZNF695 ZNRF4 ZWINT
Column: pone.0016875.s005.xls-715_genes_differentially_expres-HUGO_Gene_Symbol

Paper: PMC3041827
